Source: Rummagene, which extracts columns of genes from supplementary tables. Genes are given as human symbols even where the study used another organism, and not in the table's order.

Genes (14): SYT9, MAGI2, ADRA1D, HS3ST2, POU4F3, EDN3, EPO, ZNF614, SOX17, SOX8, PTGDR, ST6GAL2, AJAP1, COL6A2
Column: 13148_2015_Article_122.nxml--Detection_modality
Caption: We randomly collected cervical scrapings from **1**  Sensitivities and specificities of candidate genes in hrHPV-positive women (N = 67) in the selection setADRA1DAJAP1COL6A2EDN3EPOHS3ST2MAGI2POU4F3PTGDRSOX8SOX17ST6GAL2SYT9ZNF614

Genes (13): POU4F3, ST6GAL2, SYT9, MAGI2, EDN3, AJAP1, ADRA1D, COL6A2, ZNF614, EPO, HS3ST2, SOX8, PTGDR
Column: 13148_2015_122_MOESM1_ESM.docx-0-Gene

Paper: PMC4546171
